Paper: PMC9086559
Gene lists read by software from the paper's tables and supplementary files (Rummagene). Names were converted to human gene symbols, whatever the organism studied; row order is not kept.

Column: Table4.DOCX-0-Host_gene_ID; Table4.DOCX-0-Gene_symbol
Caption: Click here for additional data file
Genes (7): CAMSAP1, EYA1, HMGCS1, NPNT, PKHD1, RACGAP1, ZNF208
